Source: Rummagene, which extracts columns of genes from supplementary tables. Genes are given as human symbols even where the study used another organism, and not in the table's order.

Genes (20): GABRG2, GLT6D1, C8orf90, GHRH, IQCF6, MS4A13, FSTL5, RAD54B, FGF16, OR10K2, REG1B, TNMD, ZNF696, CD46, SLC19A3, HCN1, TM2D1, PROK2, NCSTN, MAGEB1
Column: ott-14-809.nxml--Gene
Caption: z-score, p value, importance and relative importance of the 6 genes are shown in **Table 2**  6-Genes Significantly Associated with the Overall Survival in the Training-Set PatientsCCL17SLC19A3FURINDESSLC22A3DPAGT1

Genes (6): SLC19A3, DPAGT1, SLC22A3, CCL17, DES, FURIN
Column: ott-14-809.nxml--Ensembl_Gene_ID; ott-14-809.nxml--Symbol

Paper: PMC7873033
